Paper: PMC12790737
Source: Rummagene, which extracts columns of genes from supplementary tables. Genes are given as human symbols even where the study used another organism, and not in the table's order.

Column: mmc1.pdf-0-Name; mmc6.pdf-4-Name
Genes (8): CD34 CDH5 DPP4 KDR MCAM PECAM1 PTPRC ST14
